Paper: PMC5792092
Source: Rummagene, which extracts columns of genes from supplementary tables. Genes are given as human symbols even where the study used another organism, and not in the table's order.

Column: elife-27518-supp1.xlsx-B_top_500_only_-_annotated-Gene_names; elife-27518-supp1.xlsx-C_top_500_annotated_sorted-Gene_names
Caption: to obtain an approximation of the mass levels of proteins (Cox et al., 2014) (**Supplementary file 1**)  Proteomics data and calculations that were used to generate Figure 6
Genes (560): AARS1 ABRACL ACACA ACADM ACADVL ACAT1 ACAT2 ACLY ACO2 ACOT7 ACTN1 ACTN4 ACTR2 ACTR3 ADAR ADH5 AGR2 AHCY AHNAK AK1 AK2 AKR1A1 AKR1B1 AKR1C3 AKR1D1 ALDH18A1 ALDH7A1 ALDH9A1 ALDOA ANXA1 ANXA11 ANXA3 ANXA4 ANXA5 ANXA6 ANXA7 AP2B1 APRT ARCN1 ARF4 ARG2 ARHGDIA ARPC1B ASNS ASS1 ATIC ATP1A1 ATP1B1 ATP5F1A ATP5F1B ATP5F1C ATP5PF ATP5PO ATP6V1A BASP1 BLVRB BOLA2 BSG BTF3 BZW1 CACYBP CAD CALR CALU CAND1 CANX CAP1 CAPN2 CAPZA1 CAPZB CAT CBR1 CCT2 CCT3 CCT4 CCT5 CCT6A CCT7 CCT8 CD63 CDC37 CFL1 CKB CLIC1 CLTA CLTC CMBL CMPK1 CNN2 CNPY2 COPA COPB1 COPB2 COPE COPG1 COPS4 COTL1 COX5A CPNE3 CPS1 CS CSDE1 CSE1L CSRP1 CSTB CTH CTPS1 CTTN CYCS DARS1 DBI DBN1 DDB1 DDX1 DDX17 DDX39A DDX39B DDX5 DHX15 DHX9 DLAT DLD DLST DNAJA1 DPYSL2 DSP DSTN DYNC1H1 ECH1 ECHS1 EEF1A2 EEF1B2 EEF1D EEF1G EEF2 EIF2S1 EIF3A EIF3B EIF3E EIF3I EIF3L EIF4A1 EIF4A3 EIF4G1 EIF4G2 EIF4H EIF5 EIF6 ELOC ENO1 EPRS1 ERH ERO1A ERP29 ERP44 ETF1 ETFA ETFB EZR FABP5 FARSB FASN FAU FBXO2 FDPS FH FKBP10 FKBP4 FLNA FLNB FLNC FSCN1 FUBP1 G3BP1 G3BP2 G6PD GANAB GAPDH GART GCN1 GDI2 GFPT1 GLO1 GLRX3 GLS GNE GOT1 GOT2 GPI GRPEL1 GSTM3 GSTO1 H1-5 H3C1 H3C15 H4C1 HADH HADHA HADHB HARS1 HDGF HDLBP HINT1 HNRNPA0 HNRNPA2B1 HNRNPA3 HNRNPAB HNRNPC HNRNPD HNRNPDL HNRNPF HNRNPH1 HNRNPH3 HNRNPK HNRNPL HNRNPM HNRNPR HNRNPU HSD17B10 HSD17B4 HSP90AA1 HSP90AB1 HSP90B1 HSPA1A HSPA4 HSPA5 HSPA8 HSPA9 HSPB1 HSPD1 HSPE1 HSPH1 HYOU1 IARS1 IDH1 IDH2 IDH3A IL18 ILF2 ILF3 IMMT IMPDH2 IPO5 IPO7 IQGAP1 JUP KARS1 KHSRP KPNB1 KRT18 LARS1 LASP1 LDHA LDHB LGALS1 LGALS3 LIMA1 LMNA LMNB1 LRPPRC LTA4H MACROH2A1 MANF MAP4 MATR3 MCM2 MCM3 MCM4 MCM6 MDH1 MDH2 ME1 MIF MRPL12 MSN MTAP MTHFD1 MTPN MYH9 NAMPT NANS NAP1L1 NAXE NME1 NNMT NONO NPEPPS NPM1 NQO1 NSUN2 NUCLEOLIN NUDC NUDT5 NUTF2 OGDH OLA1 OTUB1 OXCT1 P4HB PA2G4 PABPC4 PAICS PARK7 PCBP1 PCBP2 PCNA PDCD6IP PDHB PDIA3 PDIA4 PDIA6 PDXK PEBP1 PFKM PFKP PFN1 PGAM1 PGD PGK1 PGM1 PGM3 PHB1 PHB2 PHGDH PIR PKM PLEC PLIN3 PLS3 PMPCA PNP PPA1 PPIA PPIB PPIF PPME1 PPP1CB PPP2R1A PRDX1 PRDX2 PRDX3 PRDX4 PRDX5 PRDX6 PRKCSH PRMT1 PSAP PSAT1 PSMA1 PSMA2 PSMA3 PSMA4 PSMA5 PSMA6 PSMA7 PSMB1 PSMB2 PSMB5 PSMB6 PSMB7 PSMC2 PSMC3 PSMC6 PSMD1 PSMD11 PSMD13 PSMD2 PSME1 PSME2 PTBP1 PTGES3 PTMA PYCR1 RAB10 RAB1A RACK1 RAN RANBP1 RANBP2 RANGAP1 RARS1 RBBP7 RCN1 RCN3 RNH1 ROCK2 RPL10A RPL11 RPL12 RPL13 RPL14 RPL15 RPL17 RPL18 RPL18A RPL19 RPL21 RPL22 RPL23 RPL23A RPL24 RPL27 RPL27A RPL28 RPL29 RPL3 RPL30 RPL31 RPL32 RPL34 RPL35 RPL35A RPL36 RPL36AL RPL37A RPL38 RPL4 RPL5 RPL6 RPL7 RPL7A RPL8 RPL9 RPLP1 RPLP2 RPN1 RPS11 RPS12 RPS13 RPS14 RPS15 RPS16 RPS18 RPS19 RPS2 RPS20 RPS21 RPS23 RPS24 RPS25 RPS27A RPS28 RPS3 RPS3A RPS4X RPS6 RPS7 RPS8 RPS9 RTCB RTN4 RUVBL1 S100A10 S100A11 S100A4 S100A6 S100P SCP2 SDHA SEC13 SEC22B SEC23A SEC31A SEPTIN9 SERPINB6 SERPINH1 SF3B3 SFN SFPQ SHMT2 SKP1 SLC25A3 SLC25A6 SLC3A2 SMS SND1 SNRNP200 SNRPD2 SNRPD3 SNRPF SOD2 SPTAN1 SPTBN1 SRI SRM SRSF2 SRSF3 SRSF6 SSBP1 SSR4 STAT3 STIP1 STRAP SUB1 SUMO2 SYNCRIP TAF15 TAGLN2 TALDO1 TARS1 TBCA TCP1 TES TFG TFRC TKT TLN1 TNPO1 TPD52 TPD52L2 TPI1 TPM4 TPR TPT1 TRAP1 TUBA1C TUBA4A TUBB TUBB4B TUBB6 TUBB8 TUFM TWF1 TXN TXNDC17 TXNDC5 TYMP U2AF2 UAP1 UBA1 UBE2V1 UGDH UGGT1 UGP2 UQCRC1 UQCRC2 USO1 USP14 USP5 VAT1 VCL VCP VDAC1 VDAC2 VIM VPS35 WARS1 WDR1 XPO1 XRCC5 XRCC6 YARS1 YBX1 YWHAB YWHAE YWHAG YWHAH YWHAQ YWHAZ ZYX

Column: elife-27518-supp1.xlsx-B_top_500_only_-_annotated-Gene_names_1; elife-27518-supp1.xlsx-C_top_500_annotated_sorted-Gene_names_1
Caption: to obtain an approximation of the mass levels of proteins (Cox et al., 2014) (**Supplementary file 1**)  Proteomics data and calculations that were used to generate Figure 6
Genes (560): AARS1 ABRACL ACACA ACADM ACADVL ACAT1 ACAT2 ACLY ACO2 ACOT7 ACTN1 ACTN4 ACTR2 ACTR3 ADAR ADH5 AGR2 AHCY AHNAK AK1 AK2 AKR1A1 AKR1B1 AKR1C3 AKR1D1 ALDH18A1 ALDH7A1 ALDH9A1 ALDOA ANXA1 ANXA11 ANXA3 ANXA4 ANXA5 ANXA6 ANXA7 AP2B1 APRT ARCN1 ARF4 ARG2 ARHGDIA ARPC1B ASNS ASS1 ATIC ATP1A1 ATP1B1 ATP5F1A ATP5F1B ATP5F1C ATP5PF ATP5PO ATP6V1A BASP1 BLVRB BOLA2 BSG BTF3 BZW1 CACYBP CAD CALR CALU CAND1 CANX CAP1 CAPN2 CAPZA1 CAPZB CAT CBR1 CCT2 CCT3 CCT4 CCT5 CCT6A CCT7 CCT8 CD63 CDC37 CFL1 CKB CLIC1 CLTA CLTC CMBL CMPK1 CNN2 CNPY2 COPA COPB1 COPB2 COPE COPG1 COPS4 COTL1 COX5A CPNE3 CPS1 CS CSDE1 CSE1L CSRP1 CSTB CTH CTPS1 CTTN CYCS DARS1 DBI DBN1 DDB1 DDX1 DDX17 DDX39A DDX39B DDX5 DHX15 DHX9 DLAT DLD DLST DNAJA1 DPYSL2 DSP DSTN DYNC1H1 ECH1 ECHS1 EEF1A2 EEF1B2 EEF1D EEF1G EEF2 EIF2S1 EIF3A EIF3B EIF3E EIF3I EIF3L EIF4A1 EIF4A3 EIF4G1 EIF4G2 EIF4H EIF5 EIF6 ELOC ENO1 EPRS1 ERH ERO1A ERP29 ERP44 ETF1 ETFA ETFB EZR FABP5 FARSB FASN FAU FBXO2 FDPS FH FKBP10 FKBP4 FLNA FLNB FLNC FSCN1 FUBP1 G3BP1 G3BP2 G6PD GANAB GAPDH GART GCN1 GDI2 GFPT1 GLO1 GLRX3 GLS GNE GOT1 GOT2 GPI GRPEL1 GSTM3 GSTO1 H1-5 H3C1 H4C1 HADH HADHA HADHB HARS1 HDGF HDLBP HINT1 HNRNPA0 HNRNPA2B1 HNRNPA3 HNRNPAB HNRNPC HNRNPD HNRNPDL HNRNPF HNRNPH1 HNRNPH3 HNRNPK HNRNPL HNRNPM HNRNPR HNRNPU HSD17B10 HSD17B4 HSP90AA1 HSP90AB1 HSP90B1 HSPA1A HSPA4 HSPA5 HSPA8 HSPA9 HSPB1 HSPD1 HSPE1 HSPH1 HYOU1 IARS1 IDH1 IDH2 IDH3A IL18 ILF2 ILF3 IMMT IMPDH2 IPO5 IPO7 IQGAP1 ISYNA1 JUP KARS1 KHSRP KPNB1 KRT18 LARS1 LASP1 LDHA LDHB LGALS1 LGALS3 LIMA1 LMNA LMNB1 LRPPRC LTA4H MACROH2A1 MANF MAP4 MATR3 MCM2 MCM3 MCM4 MCM6 MDH1 MDH2 ME1 MIF MRPL12 MSN MTAP MTHFD1 MTPN MYH9 NAMPT NANS NAP1L1 NAXE NME1 NNMT NONO NPEPPS NPM1 NQO1 NSUN2 NUCLEOLIN NUDC NUDT5 NUTF2 OGDH OLA1 OTUB1 OXCT1 P4HB PA2G4 PABPC4 PAICS PARK7 PCBP1 PCBP2 PCNA PDCD6IP PDHB PDIA3 PDIA4 PDIA6 PDXK PEBP1 PFKM PFKP PFN1 PGAM1 PGD PGK1 PGM1 PGM3 PHB1 PHB2 PHGDH PIR PKM PLEC PLIN3 PLS3 PMPCA PNP PPA1 PPIA PPIB PPIF PPME1 PPP1CB PPP2R1A PRDX1 PRDX2 PRDX3 PRDX4 PRDX5 PRDX6 PRKCSH PRMT1 PSAP PSAT1 PSMA1 PSMA2 PSMA3 PSMA4 PSMA5 PSMA6 PSMA7 PSMB1 PSMB2 PSMB5 PSMB6 PSMB7 PSMC2 PSMC3 PSMC6 PSMD1 PSMD11 PSMD13 PSMD2 PSME1 PSME2 PTBP1 PTGES3 PTMA PYCR1 RAB10 RAB1A RACK1 RAN RANBP1 RANBP2 RANGAP1 RARS1 RBBP7 RCN1 RCN3 RNH1 ROCK2 RPL10A RPL11 RPL12 RPL13 RPL14 RPL15 RPL17 RPL18 RPL18A RPL19 RPL21 RPL22 RPL23 RPL23A RPL24 RPL27 RPL27A RPL28 RPL29 RPL3 RPL30 RPL31 RPL32 RPL34 RPL35 RPL35A RPL36 RPL36AL RPL37A RPL38 RPL4 RPL5 RPL6 RPL7 RPL7A RPL8 RPL9 RPLP1 RPLP2 RPN1 RPS11 RPS12 RPS13 RPS14 RPS15 RPS16 RPS18 RPS19 RPS2 RPS20 RPS21 RPS23 RPS24 RPS25 RPS27A RPS28 RPS3 RPS3A RPS4X RPS6 RPS7 RPS8 RPS9 RTCB RTN4 RUVBL1 S100A10 S100A11 S100A4 S100A6 S100P SCP2 SDHA SEC13 SEC22B SEC23A SEC31A SEPTIN9 SERPINB6 SERPINH1 SF3B3 SFN SFPQ SHMT2 SKP1 SLC25A3 SLC25A6 SLC3A2 SMS SND1 SNRNP200 SNRPD2 SNRPD3 SNRPF SOD2 SPTAN1 SPTBN1 SRI SRM SRSF2 SRSF3 SRSF6 SSBP1 SSR4 STAT3 STIP1 STRAP SUB1 SUMO2 SYNCRIP TAF15 TAGLN2 TALDO1 TARS1 TBCA TCP1 TES TFG TFRC TKT TLN1 TNPO1 TPD52 TPD52L2 TPI1 TPM4 TPR TPT1 TRAP1 TUBA1C TUBA4A TUBB TUBB4B TUBB6 TUBB8 TUFM TWF1 TXN TXNDC17 TXNDC5 TYMP U2AF2 UAP1 UBA1 UBE2V1 UGDH UGGT1 UGP2 UQCRC1 UQCRC2 USO1 USP14 USP5 VAT1 VCL VCP VDAC1 VDAC2 VIM VPS35 WARS1 WDR1 XPO1 XRCC5 XRCC6 YARS1 YBX1 YWHAB YWHAE YWHAG YWHAH YWHAQ YWHAZ ZYX

Column: elife-27518-supp1.xlsx-E_ER_proteome-gene
Caption: to obtain an approximation of the mass levels of proteins (Cox et al., 2014) (**Supplementary file 1**)  Proteomics data and calculations that were used to generate Figure 6
Genes (29): AGR2 CALR CALU CANX CNPY2 ERO1A ERP29 ERP44 FKBP10 GANAB HSP90B1 HSPA5 HYOU1 MANF P4HB PDIA3 PDIA4 PDIA6 PPIB PRDX4 PRKCSH RCN1 RCN3 RPN1 RTN4 SERPINH1 SSR4 TXNDC5 UGGT1
